Gene lists read by software from the paper's tables and supplementary files (Rummagene). Names were converted to human gene symbols, whatever the organism studied; row order is not kept.

Genes (28): ACHE ADIPOQ ADRA1A ADRA1B ADRA1D ADRA2A ADRA2B ADRA2C ADRB1 ADRB2 BACE1 COL1A2 CYP3A4 DPP4 GLB1 HMOX1 HTT IL10 IL1B IL6 MTOR NOS3 RUNX1T1 SLC6A3 SOD1 TNF TP53 VEGFA
Column: ECAM2022-2478940.nxml--Gene_symbol
Caption: targets were successfully matched with compounds that met the ADME criteria as shown in **Table 1**  Information of potential MCI-related targetsIL6BACE1IL1BTNFADIPOQRUNX1T1ACHESOD1SLC6A3HMOX1IL10MTORHTTNOS3COL1A2GLB1DPP4TP53VEGFAADRB1ADRB2ADRA1ACYP3A4ADRA2CADRA2BADRA2AADRA1DADRA1B

Paper: PMC9132671
